Gene lists read by software from the paper's tables and supplementary files (Rummagene). Names were converted to human gene symbols, whatever the organism studied; row order is not kept.

Genes (9): ANK2, CACNA1C, CAV3, KCNE2, KCNH2, KCNJ2, KCNQ1, SCN4B, SCN5A
Column: APC-01-18.nxml--LQT_type
Caption: channelopathy with the identification of over ten genes to date responsible for this disease [**Table 1**]  Long QT syndrome genotypesKCNQ1KCNH2SCN5AANKBKCNE1KCNE2KCNJ2CACNA1CCAV3SCN4B

Genes (9): CACNA1C, CAV3, KCNE1, KCNE2, KCNH2, KCNJ2, KCNQ1, SCN4B, SCN5A
Column: APC-01-18.nxml--Gene
Caption: channelopathy with the identification of over ten genes to date responsible for this disease [**Table 1**]  Long QT syndrome genotypesKCNQ1KCNH2SCN5AANKBKCNE1KCNE2KCNJ2CACNA1CCAV3SCN4B

Paper: PMC2840726
